Paper: PMC7925689 (part 4 of 7)
Source: Rummagene, which extracts columns of genes from supplementary tables. Genes are given as human symbols even where the study used another organism, and not in the table's order.

Column: 41467_2021_21687_MOESM8_ESM.xlsx-B_HCT116_HIF1Ako-Unnamed_17
Caption: response and subsequent changes in steady-state mRNA levels at 24 h hypoxia (Supplementary Data **5**)  Supplementary Data 5
Genes (1775): AAR2, ABCC2, ABCD1, ABCG1, ABHD14A, ABHD15, ABHD17C, ABHD5, ABHD6, ABHD8, ACAD8, ACBD5, ACER2, ACOT11, ACP2, ACSBG1, ACSBG2, ACSF3, ACSL5, ACTMAP, ACTRT3, ACVRL1, ADAMTS15, ADAT1, ADAT3, ADGRE2, ADNP, ADORA1, ADPRS, AGFG2, AGGF1, AGPAT3, AIMP2, AKAP1, AKAP19, AKAP3, ALAS1, ALDH1B1, ALG1, ALG14, ALG5, ALG6, ALG8, ALKBH4, ALPK3, AMH, AMIGO3, ANGEL2, ANK1, ANKEF1, ANKK1, ANKMY1, ANKRD11, ANKRD16, ANKRD34A, ANKRD46, ANKRD49, ANKRD52, ANXA1, ANXA10, ANXA9, AOAH, AOC1, AP4B1, AP4E1, AP4S1, AP5B1, AP5M1, APC, APEX2, APH1B, APOL2, AQP3, ARC, ARFRP1, ARHGAP40, ARHGEF25, ARHGEF26, ARHGEF39, ARL14EPL, ARL16, ARL4A, ARL6, ARMC7, ARPC5L, ARRB1, ARRDC4, ARSD, ASB13, ASB6, ASB8, ASB9, ASF1A, ASF1B, ASNSD1, ASPHD2, ASRGL1, ATF5, ATF7IP, ATMIN, ATOH8, ATP23, ATP6V0A2, ATP6V0E1, ATP6V1C2, ATP6V1E2, ATPSCKMT, ATRIP, AVIL, AXIN2, AZGP1, B3GALT6, B3GNT4, B3GNT9, B4GALT5, B4GALT7, B9D2, BACE1, BAG1, BAG2, BAHCC1, BATF2, BATF3, BBS1, BBS12, BCAS1, BCAS2, BCDIN3D, BCL7B, BCLAF1, BDNF, BEND3, BHLHA15, BHLHE40, BICDL2, BLOC1S2, BLOC1S4, BMP4, BMP6, BOK, BOLA1, BORCS7, BORCS8, BPHL, BRCA2, BRD3OS, BRIP1, BRME1, BRMS1, BST2, C12orf43, C12orf60, C19orf25, C19orf44, C19orf47, C1QTNF2, C1QTNF8, C1RL, C1orf216, C1orf74, C21orf58, C21orf91, C2orf42, C2orf72, C2orf78, C3, C3orf18, C3orf38, C3orf80, C4orf33, C6orf141, C6orf47, C7orf25, C8G, C8orf76, CABLES1, CACFD1, CALCRL, CALHM2, CALHM5, CAMK2N2, CARNS1, CASKIN2, CASP10, CASP4, CASP6, CASP8, CASP8AP2, CAVIN3, CBLL1, CBR3, CBX2, CBY1, CCDC102A, CCDC121, CCDC125, CCDC127, CCDC142, CCDC18, CCDC184, CCDC51, CCDC69, CCDC71, CCDC71L, CCDC86, CCDC92, CCDC97, CCDC9B, CCNE1, CCNE2, CCNI2, CCNJL, CD163L1, CD22, CD79B, CD83, CDC25A, CDC42EP2, CDH15, CDK5R1, CDKN2C, CDPF1, CDX2, CEBPA, CEND1, CENPB, CENPU, CEP162, CEP19, CEP41, CERK, CERS4, CES2, CFAP184, CFAP44, CFAP91, CHAC2, CHAF1A, CHAF1B, CHAMP1, CHCHD1, CHCHD7, CHDH, CHI3L1, CHMP6, CHPF2, CHRNA10, CHRNA5, CHRNA9, CHST12, CHST13, CHST14, CHST2, CHST3, CHSY1, CHTF8, CHURC1, CIAO3, CIAPIN1, CIB3, CIBAR2, CIRBP, CISD3, CLBA1, CLCN1, CLCN4, CLDN23, CLDN3, CLN3, CLN6, CLP1, CLSPN, CMPK2, CMTM3, CNP, CNPPD1, CNPY2, COA3, COA5, COA7, COG2, COG8, COL9A2, COMMD5, COMMD9, COMT, COPS9, COX19, COX20, CPM, CPSF6, CPT1C, CPT2, CPTP, CRACDL, CREB3L3, CREB3L4, CRISPLD2, CSF1, CSPG4, CSRNP2, CSRP1, CSTF2, CSTF2T, CTDP1, CTDSP1, CTNS, CTR9, CTRL, CTTNBP2, CUEDC1, CUL1, CYB561A3, CYB561D1, CYB561D2, CYB5D1, CYB5D2, CYB5R1, CYB5R5, CYBC1, CYP1A1, CYP1B1, CYP20A1, CYP24A1, CYP2U1, CYP4V2, CYREN, CYS1, CYSRT1, DAGLA, DBNL, DBR1, DCLRE1A, DCLRE1B, DCLRE1C, DCP1B, DCTPP1, DCUN1D1, DDI2, DDIT4L, DDX19A, DDX20, DDX28, DDX56, DEGS1, DENND2B, DENND5B, DEPDC1, DEPP1, DES, DET1, DGAT2, DGCR8, DGKG, DHRS13, DHRS7B, DHX37, DIDO1, DIS3L, DISP1, DIXDC1, DLGAP1, DLK1, DLX1, DLX2, DMAP1, DNAAF10, DNAAF19, DNAAF2, DNAJA1, DNAJC11, DNAJC12, DNAJC15, DNAJC30, DNTTIP2, DOC2B, DOK1, DOK3, DOLK, DPH2, DPP4, DPY19L3, DPYSL5, DRC12, DSCC1, DTD2, DTNBP1, DTWD2, DTX3L, DTX4, DUSP23, DYNLL1, E2F2, E2F3, EBF2, EBI3, ECHDC1, ECHDC2, EDRF1, EEF2KMT, EEFSEC, EFNB2, EGLN3, EHF, EID2, EIF4E1B, EIF5, ELAC1, ELF1, ELF5, ELMO1, ELOF1, ELOVL3, ELP6, EMC3, EMILIN2, ENC1, ENDOV, EPC2, EPHA1, EPHX4, EPN3, EPOP, EPPK1, ERAL1, ERCC3, ERCC4, ERCC6L, ERI2, ERICH5, ERV3-1, ERVMER34-1, ESCO2, ESF1, ESS2, ETAA1, ETV1, ETV6, ETV7, EVA1C, EXOC7, EXOSC2, EXOSC4, EXOSC6, F8A1, FAABTP, FAAH, FAAP24, FABP6, FADD, FAHD1, FAIM, FAM110D, FAM111A, FAM111B, FAM114A2, FAM120B, FAM124A, FAM149A, FAM169A, FAM184A, FAM20C, FAM222A, FAM222B, FAM32A, FAM43A, FAM50B, FAM78A, FANCE, FANCF, FASTKD2, FASTKD3, FASTKD5, FAXC, FBLIM1, FBLN5, FBXL14, FBXL18, FBXL5, FBXO9, FDX2, FDXACB1, FEM1A, FEN1, FERMT1, FERMT3, FERRY3, FES, FGFBP1, FHDC1, FICD, FJX1, FKBP15, FKBPL, FKRP, FLAD1, FLVCR2, FNDC10, FNIP2, FOLR1, FOXA3, FOXC2, FOXD2, FOXD4, FOXJ1, FOXL1, FOXRED2, FPGT, FRAT1, FRAT2, FRMD8, FSAF1, FSCN2, FSIP1, FSTL4, FTSJ3, FUS, FUT2, FUT4, FXYD3, FZD1, FZD6, FZD9, GABRG2, GALNT7, GASK1A, GATA2, GATD3, GATM, GBA1, GBX2, GCHFR, GEMIN4, GEMIN6, GEMIN7, GEN1, GFY, GGACT, GGT5, GHDC, GINS2, GINS3, GJA1, GJB2, GJB4, GLB1L, GLRX2, GMPR, GNA12, GNB3, GNE, GNG13, GOLT1A, GON7, GOPC, GPAM, GPANK1, GPATCH1, GPATCH3, GPATCH4, GPATCH8, GPD1, GPER1, GPR15, GPR157, GPR162, GPR176, GPR20, GPR37, GPR39, GPR75, GPRC5B, GPRC5C, GPRIN1, GPRIN2, GTF2B, GTF2E1, GTF2H1, GTF3C6, GYS1, H3C6, HAL, HARBI1, HASPIN, HAUS8, HCCS, HCN4, HDDC3, HDHD3, HEATR3, HELQ, HES2, HEXIM2, HEYL, HFE, HGH1, HGSNAT, HHEX, HINT2, HIRA, HLA-DOA, HLA-DPB1, HLA-DRA, HMGXB4, HNF4A, HNRNPAB, HNRNPM, HOGA1, HOMEZ, HOXA10, HOXA11, HOXA13, HOXA5, HOXA6, HOXA7, HOXB13, HOXB7, HOXC10, HOXC13, HOXC4, HOXC6, HPS6, HR, HS6ST1, HSCB, HSH2D, HSPA2, HSPBAP1, HYAL1, HYAL3, HYLS1, ICMT, ICOSLG, ID2, ID3, IFI35, IFIH1, IFIT1, IFIT2, IFIT3, IFIT5, IFNAR1, IFT22, IFT46, IFT54, IFT56, IGSF9, IKBIP, IKBKE, IL17RA, IL17RB, IL1RN, IL22RA1, ILDR1, IMP3, INAVA, INKA1, INKA2, INSYN1, INTS15, INTS5, IP6K1, IQANK1, IQCC, IQCE, IRAG1, IRAK1BP1, IRF2BP1, IRX4, ISCA1, ITGAE, ITIH4, ITPRIPL1, ITPRIPL2, IVD, JADE2, JAGN1, JMJD4, JMJD8, KANK2, KAZALD1, KBTBD11, KBTBD8, KCNJ12, KCNJ2, KCNJ4, KCNK13, KCNK7, KCNQ4, KCNS3, KCTD1, KCTD18, KCTD2, KCTD21, KCTD6, KDM8, KEAP1, KIAA0930, KIAA1586, KIF20B, KIF24, KIF26A, KIF3B, KIFBP, KLHDC8B, KLHL18, KLHL20, KLHL25, KLHL35, KLHL42, KLLN, KNDC1, KRCC1, KRT20, KRT222, KRT23, KRT5, L3MBTL2, LAD1, LAG3, LAMA2, LANCL2, LBX2, LCA5L, LCMT2, LDLRAD1, LDLRAP1, LENG9, LEPROTL1, LFNG, LGALS3, LGI3, LHX1, LHX5, LIAT1, LIG4, LIMD2, LIN9, LIPT2, LLPH, LMCD1, LMLN, LONRF2, LPAR2, LPAR5, LRAT, LRFN1, LRIF1, LRP3, LRR1, LRRC14, LRRC24, LRRC26, LRRC45, LRRC61, LRRC66, LRRC75A, LRRC8B, LRRC8C, LRRC8D, LRRN2, LRWD1, LTBP2, LTBR, LTO1, LY6D, LYNX1, LYPD3, LYRM2, LYRM7, LYSMD2, LYSMD4, LZTS1, MAD2L1BP, MAFA, MAGEE1, MAGOHB, MALL, MAN1C1, MANEAL, MAP1A, MAP3K11, MAP4K1, MAP6D1, MAPK7, MAPK8IP2, MARS2, MARVELD3, MAU2, MBLAC2, MC1R, MCAT, MCIDAS, MCM10, MCM5, MCM6, MCOLN1, MDP1, MED11, MED17, MED18, MED22, MED29, MED6, MED7, MEGF8, MEIS2, MEPCE, MESD, METTL1, METTL13, METTL18, METTL23, METTL25, METTL6, MFAP3, MFAP3L, MFSD11, MFSD2A, MGAT2, MGAT4B, MGME1, MGST2, MINPP1, MIS12, MKX, MLKL, MLYCD, MMACHC, MMP9, MN1, MOB3C, MOB4, MOCS1, MOCS3, MON1A, MPHOSPH10, MPHOSPH6, MPHOSPH8, MPI, MPP2, MRAS, MREG, MRFAP1L1, MRGPRF, MRM1, MRM2, MRM3, MROH7, MRPL1, MRPL15, MRPL16, MRPL20, MRPL36, MRPL40, MRPL46, MRPL50, MRPL57, MRPL58, MRPS11, MRPS12, MRPS17, MRPS18A, MRPS18C, MRPS26, MRPS28, MRPS31, MRPS7, MRTO4, MS4A15, MSANTD4, MSH2, MSRB1, MSRB2, MSX1, MTARC1, MTERF1, MTERF2, MTERF3, MTERF4, MTG2, MTHFS, MTHFSD, MTMR6, MTNAP1, MTRES1, MUL1, MVB12B, MYB, MYBPH, MYCL, MYD88, MYO7A, N4BP1, NAA60, NAGK, NAIF1, NANOS1, NAPEPLD, NASP, NAT1, NCALD, NCDN, NCOA5, NDUFAF4, NDUFV3, NECAP2, NEK4, NEK8, NES, NFE2, NIP7, NIPAL1, NKAPD1, NKX3-1, NLRC5, NLRP11, NLRP2, NLRP4, NME5, NME6, NMI, NMNAT1, NOD2, NOL11, NOP16, NOP56, NOP58, NPM2, NR1H3, NR5A2, NREP, NRG2, NRGN, NSD1, NSL1, NSMCE2, NSMCE3, NSUN2, NT5DC2, NTSR1, NUDT12, NUDT16L1, NUDT18, NUDT19, NUDT6, NUFIP1, NUP35, NUP37, NUP42, NUP50, NUP54, NUP62, NXPE3, OAS1, OASL, OBI1, OBSCN, ODAD4, OIP5, ORAI2, ORAI3, ORC5, ORC6, ORMDL2, OVCA2, OVOL2, P2RY11, P3H4, PABIR1, PACSIN1, PADI3, PAFAH2, PAGR1, PAK1IP1, PAK6, PALB2, PAOX, PAQR6, PARP12, PARP9, PARS2, PAX9, PBDC1, PCDHAC1, PCDHAC2, PCGF6, PCYOX1L, PCYT1A, PDE4B, PDE4D, PDF, PDIK1L, PDSS1, PDX1, PELI3, PER3, PES1, PEX1, PEX11A, PEX11B, PEX11G, PEX12, PEX3, PGAP4, PGBD1, PGBD2, PHAX, PHETA1, PHF23, PHF5A, PHLDB2, PHOSPHO1, PHOSPHO2, PHTF1, PIGM, PIGQ, PIGW, PIK3AP1, PIK3R1, PIK3R3, PINX1, PITX1, PKD2, PKIG, PLA2G4D, PLAGL2, PLB1, PLCB2, PLCH1, PLCH2, PLCL2, PLEKHF1, PLEKHG4, PLEKHO1, PLEKHO2, PLLP, PLPP6, PLPPR4, PMM2, PMS2, PMVK, PNO1, PNPO, PODNL1, POGLUT1, POLD3, POLE2, POLE3, POLE4, POLR1A, POLR1G, POLR2D, POLR3B, POLR3C, POLR3F, POLR3H, POLR3K, POP1, POP4, POP5, PPARA, PPCDC, PPIF, PPIL1, PPM1N, PPP1R10, PPP1R1A, PPP1R37, PPP1R3D, PPP1R3F, PPP1R8, PPP2R1B, PPP4R1, PRAME, PRDM4, PRF1, PRIMA1, PRKAA1, PRKACB, PRKAR1B, PRMT2IP, PRMT6, PROM2, PRPF19, PRR15L, PRR19, PRR22, PRR5, PRRT3, PRSS27, PRXL2A, PRXL2B, PSCA, PSD4, PSKH1, PSMB9, PSMC2, PSMD12, PSMD5, PSME3, PSMG1, PSPC1, PTAFR, PTER, PTH2, PUDP, PURB, PUS1, PWWP3B, PXMP4, PYCR3, PYM1, QPRT, QRICH2, QTRT2, RAB15, RAB23, RAB27B, RAB35, RAB36, RAB38, RAB40B, RAD51, RAMAC, RANBP2, RASD2, RASL11A, RASL11B, RASSF2, RASSF6, RBBP8NL, RBBP9, RBL1, RBM12, RBM15B, RBM38, RBM45, RBM47, RBM4B, RBMX, RBMXL1, RCAN1, RCBTB2, RCC1L, RCOR2, RDH14, REPS1, RETREG1, REXO4, RFC2, RFXAP, RGL1, RGS19, RHBDD2, RHBDD3, RHOBTB2, RHOH, RHOU, RHOV, RIBC2, RIOK2, RIOX1, RIPK1, RITA1, RLIG1, RMDN2, RMND5B, RNF145, RNF149, RNF157, RNF170, RNF25, RNF31, RNF34, RNF4, RNF43, RNFT1, RORC, RPAP2, RPGRIP1L, RPL7L1, RPP14, RPP25, RPP25L, RPP38, RPP40, RPRD2, RPS6KL1, RPTOR, RPUSD1, RPUSD2, RRAGA, RRN3, RRP1, RRP15, RRP36, RRP7A, RRS1, RTKN, RTL6, RTN4IP1, RTN4RL1, RUNDC1, RUNX3, RWDD2A, RWDD2B, RXYLT1, SACK1H, SACM1L, SAMD11, SAMD13, SAMD14, SAMD9, SAMHD1, SAPCD2, SARM1, SAXO6, SCAMP5, SCARA3, SCARA5, SCN4A, SCN4B, SCO2, SCYL3, SDHAF2, SDR16C5, SDR42E1, SEC14L4, SECTM1, SELENOP, SELL, SEMA3G, SENP8, SEPHS2, SERPINA5, SERPINB5, SERPINB8, SERPING1, SERPINI1, SETD6, SETMAR, SF3B4, SFPQ, SFR1, SFXN5, SGK1, SGPP2, SH2D4A, SH3BP5L, SH3TC2, SHARPIN, SHD, SHF, SHLD1, SHQ1, SHROOM1, SIRAL1, SIRPA, SIX1, SIX2, SKA3, SKI, SKP2, SLBP, SLC10A4, SLC12A9, SLC16A13, SLC16A6, SLC16A9, SLC19A1, SLC1A4, SLC25A10, SLC25A13, SLC25A19, SLC25A34, SLC25A35, SLC25A42, SLC25A46, SLC27A2, SLC27A6, SLC29A3, SLC30A6, SLC31A2, SLC33A2, SLC35A5, SLC35B4, SLC35C1, SLC35E2B, SLC35G1, SLC36A1, SLC38A10, SLC38A7, SLC38A9, SLC43A2, SLC43A3, SLC45A4, SLC46A3, SLC52A3, SLC5A5, SLC61A1, SLC66A1, SLC6A17, SLC7A2, SLC7A8, SLC8A2, SLC9A1, SLC9A2, SLC9A8, SMAD1, SMARCAD1, SMG8, SMIM12, SMIM3, SMPD3, SMPDL3B, SMUG1, SMYD4, SNAPIN, SNRNP25, SNRNP35, SNX21, SNX22, SORCS2, SOWAHA, SOWAHB, SOWAHD, SOX13, SOX18, SOX4, SP110, SP5, SPAG1, SPATA2, SPATA2L, SPATA33, SPDL1, SPECC1L, SPHK2, SPOCK2, SPOUT1, SPPL2A, SPR, SPRED3, SPRTN, SPRY2, SPRYD4, SPSB1, SPSB2, SRCIN1, SRD5A3, SRR, SRSF2, SRSF3, SRSF7, SRSF8, SS18, SSBP3, SSC4D, SSTR5, ST3GAL2, ST6GALNAC2, STARD7, STAT6, STEAP1, STING1, STK33, STK38, STOML1, STOX1, STS, STX18, STXBP5, SUFU, SUGP1, SULT1C2, SUMO3, SUOX, SUPT4H1, SURF2, SURF6, SWSAP1, SYK, SYNC, SYNM, SYT12, SYT13, TAB1, TACO1, TADA2A, TAF6L, TANK, TAOK2, TASOR, TBC1D13, TBCC, TBCCD1, TBX4, TCF7, TCHP, TCN2, TCTA, TDP2, TECPR2, TEFM, TEPSIN, TEX261, TEX264, TEX30, TFAP2E, TFAP4, TFB2M, TFDP1, TFRC, TGFBRAP1, TGS1, THAP10, THAP11, THAP5, THAP7, THEM4, THEM6, THEMIS2, THRAP3, THTPA, TIGAR, TIGD2, TIGD3, TIGD5, TIGD6, TIMM10, TIMM22, TIMM23, TIMM8A, TIMM8B, TIPIN, TIRAP, TK2, TLCD1, TLCD3A, TLL2, TLR3, TLR5, TM2D2, TM7SF2, TM9SF1, TMA16, TMC6, TMEM115, TMEM121, TMEM127, TMEM129, TMEM138, TMEM139, TMEM150A, TMEM151A, TMEM165, TMEM170B, TMEM171, TMEM177, TMEM179B, TMEM186, TMEM201, TMEM203, TMEM209, TMEM216, TMEM223, TMEM250, TMEM266, TMEM37, TMEM38A, TMEM41A, TMEM62, TMEM64, TMEM70, TMEM92, TMPO, TMPRSS4, TMT1A, TMT1B, TNK1, TNS1, TNS2, TNS4, TOE1, TOGARAM1, TOMM40, TOMM40L, TOPORS, TOR1A, TP53I3, TP53RK, TP73, TPCN2, TPGS1, TPRG1L, TRAIP, TRAK2, TRAPPC12, TRAPPC14, TRAPPC3, TRDMT1, TREX1, TREX2, TRIM10, TRIM15, TRIM21, TRIM26, TRIM27, TRIM29, TRIM32, TRIM35, TRIM45, TRIM47, TRIM54, TRIM68, TRIML2, TRIOBP, TRMO, TRMT10C, TRMT2A, TRMT2B, TRMT6, TRMT61A, TRMT61B, TRMU, TRNAU1AP, TRNP1, TRNT1, TRPM2, TRUB2, TSEN2, TSFM, TSKU, TSPAN1, TSPAN10, TSR2, TSSK6, TST, TTC22, TTF1, TTPA, TTPAL, TTYH2, TUBAL3, TUBB6, TUBD1, TUBGCP5, TXK, TXNDC9, TYMP, TYSND1, TYW2, UAP1L1, UBB, UBE2J2, UBE2Q1, UBE3D, UBIAD1, UBLCP1, UBTF, UCK1, UCP3, UFSP1, UGT8, UMPS, UNC50, UNG, UQCC3, URB2, URGCP, URM1, UROC1, USH1G, USP27X, USP38, USP54, USP6NL, UTP14A, UTP23, UTP25, UTP3, VANGL1, VAPB, VASH2, VDAC3, VDR, VMA12, VPS18, VPS25, VPS33A, VSNL1, VWA1, WAPL, WASF1, WBP1L, WDR31, WDR33, WDR43, WDR53, WDR73, WDR81, WDR83, WNT9A, WRAP53, WWP2, XPA, XRCC2, XRCC3, XXYLT1, YAE1, YAP1, YBX2, YIPF3, YLPM1, YTHDF2, ZBED2, ZBED3, ZBED5, ZBED8, ZBED8L, ZBTB12, ZBTB2, ZBTB24, ZBTB38, ZBTB42, ZBTB45, ZBTB47, ZBTB9, ZC2HC1C, ZC3H10, ZC3H4, ZC3H7B, ZC3H8, ZC3HC1, ZCCHC12, ZCCHC14, ZCCHC17, ZCCHC3, ZDHHC1, ZDHHC14, ZDHHC16, ZFHX2, ZFP36L2, ZFTA, ZGLP1, ZHX1, ZIC2, ZIC5, ZKSCAN2, ZKSCAN4, ZKSCAN5, ZMYND11, ZMYND19, ZNF100, ZNF107, ZNF114, ZNF117, ZNF12, ZNF124, ZNF169, ZNF174, ZNF180, ZNF181, ZNF182, ZNF189, ZNF19, ZNF195, ZNF2, ZNF200, ZNF213, ZNF214, ZNF225, ZNF232, ZNF239, ZNF268, ZNF275, ZNF276, ZNF3, ZNF302, ZNF304, ZNF319, ZNF320, ZNF324, ZNF324B, ZNF346, ZNF35, ZNF365, ZNF37A, ZNF396, ZNF398, ZNF408, ZNF41, ZNF416, ZNF425, ZNF436, ZNF446, ZNF469, ZNF473, ZNF48, ZNF480, ZNF497, ZNF512B, ZNF513, ZNF514, ZNF517, ZNF518B, ZNF544, ZNF551, ZNF552, ZNF554, ZNF557, ZNF57, ZNF572, ZNF580, ZNF584, ZNF587B, ZNF594, ZNF596, ZNF613, ZNF614, ZNF616, ZNF618, ZNF619, ZNF620, ZNF623, ZNF629, ZNF641, ZNF644, ZNF653, ZNF658, ZNF669, ZNF688, ZNF689, ZNF691, ZNF696, ZNF7, ZNF70, ZNF703, ZNF708, ZNF710, ZNF747, ZNF75A, ZNF764, ZNF765, ZNF774, ZNF776, ZNF777, ZNF778, ZNF780A, ZNF782, ZNF784, ZNF786, ZNF79, ZNF792, ZNF804A, ZNF823, ZNF837, ZNF839, ZNF843, ZNF860, ZNFX1, ZNHIT2, ZNRF3, ZSCAN16, ZSCAN22, ZSCAN25, ZSCAN26, ZSCAN31, ZSCAN32, ZSCAN5A, ZSWIM3, ZSWIM5, ZW10, ZWINT

Column: 41467_2021_21687_MOESM8_ESM.xlsx-C_RKO-Unnamed_9
Caption: response and subsequent changes in steady-state mRNA levels at 24 h hypoxia (Supplementary Data **5**)  Supplementary Data 5
Genes (1910): AAK1, AARS1, ABAT, ABCA1, ABCA10, ABCA2, ABCA5, ABCA7, ABCB6, ABCC6, ABHD14B, ABHD18, ABHD3, ABHD4, ABHD8, ABL2, ABTB1, ABTB3, ACACB, ACAD10, ACAD11, ACADVL, ACAP1, ACBD4, ACCS, ACE, ACER2, ACHE, ACOT1, ACOT11, ACOT2, ACOT8, ACRBP, ACSF2, ACSL5, ACSS2, ACTA2, ACTMAP, ACTN3, ACTR1B, ACVR1, ACYP1, ADAM11, ADAM8, ADAMTS13, ADAMTS6, ADAMTSL4, ADAMTSL5, ADCY6, ADCY9, ADCYAP1R1, ADD3, ADGRB1, ADGRB2, ADM, ADORA2A, ADSS1, AFDN, AFF4, AGBL2, AGPAT4, AGRN, AHDC1, AHNAK2, AIFM3, AK7, AKNAD1, ALCAM, ALDH4A1, ALDH6A1, ALDOA, ALDOC, ALKBH5, ALKBH6, ALOX12B, ALOXE3, ALPK1, ALS2CL, AMDHD1, AMN1, AMOT, AMPD3, AMT, AMY2B, ANG, ANGPTL4, ANKDD1A, ANKLE1, ANKRA2, ANKRD1, ANKRD26, ANKRD33B, ANKRD36, ANKRD36B, ANKRD37, ANKRD9, ANKZF1, ANO6, ANO8, AOC2, AOC3, AOX1, AP1AR, AP1G2, AP2A1, APAF1, APH1B, APLN, APLP1, APOBEC3B, APOBEC3C, APOBEC3D, APOBEC3F, APOL2, APOLD1, AQP3, ARC, ARFGAP3, ARFGEF3, ARHGAP23, ARHGAP33, ARHGAP4, ARHGAP45, ARHGDIG, ARHGEF17, ARHGEF2, ARHGEF37, ARHGEF40, ARHGEF6, ARID3A, ARID3B, ARID4A, ARID5A, ARID5B, ARK2N, ARL4C, ARLN, ARMH1, ARMH4, ARRDC3, ARRDC4, ARSA, ARSD, ARVCF, ASAP3, ASIC3, ASNS, ASTN2, ATAD5, ATF3, ATF7, ATG16L2, ATG2A, ATL1, ATOSB, ATP13A2, ATP1B1, ATP2A1, ATP2B4, ATP7A, ATP8A1, ATP8B2, ATP8B3, ATRX, ATXN1, ATXN3, ATXN7L1, AXDND1, AXIN2, B3GAT1, B3GAT3, B3GNT7, B3GNT9, BACE1, BAIAP2L1, BAIAP3, BATF2, BBC3, BBS2, BCAM, BCAR3, BCAS4, BCKDHA, BCL10, BCL2, BCL2A1, BCL3, BCL6, BCL9L, BCLAF3, BDNF, BEST3, BHLHE40, BHLHE41, BICDL1, BICRA, BIRC3, BKGD, BLCAP, BLVRB, BMF, BMP1, BMP8A, BMP8B, BNIP3L, BNIPL, BORCS6, BRICD5, BRWD3, BTBD19, BTBD2, BTBD8, BTG1, BTG2, BTN2A2, BTN3A3, BTNL9, C16orf86, C18orf54, C19orf33, C1GALT1, C1QTNF12, C1QTNF2, C1QTNF6, C1R, C1RL, C1orf21, C1orf226, C1orf52, C20orf204, C21orf58, C22orf39, C2orf72, C2orf81, C2orf92, C3orf18, C5, C6orf141, C8orf58, C8orf88, C9orf72, CA12, CA2, CA3, CA5B, CA9, CABLES2, CACFD1, CACNA1H, CACNB3, CACNG7, CACNG8, CADM4, CALB2, CALCOCO1, CALD1, CAPN12, CAPN3, CAPN5, CAPS2, CARD9, CARHSP1, CARMIL3, CASP10, CASTOR1, CASTOR2, CASZ1, CATSPER1, CATSPER2, CATSPERG, CAV1, CAV2, CBFA2T2, CBLB, CBX5, CBX7, CCDC102A, CCDC136, CCDC146, CCDC148, CCDC15, CCDC154, CCDC159, CCDC183, CCDC24, CCDC40, CCDC50, CCDC80, CCDC88B, CCHCR1, CCM2, CCN1, CCN2, CCNG2, CCPG1, CD109, CD163L1, CD274, CD72, CD82, CD9, CDC42BPG, CDC42EP5, CDC50A, CDH3, CDK18, CDK2AP2, CDKL2, CDKN1A, CDKN1C, CDKN2B, CDKN2C, CDKN2D, CDON, CDYL2, CEACAM19, CEBPB, CECR2, CEL, CELF6, CELSR2, CELSR3, CEMIP2, CEND1, CENPI, CEP112, CEP126, CEP152, CEP19, CEP295, CEP44, CEP85L, CEP95, CERS5, CFAP299, CFAP43, CFAP44, CFAP53, CFAP58, CFAP70, CFAP96, CFLAR, CGB7, CGN, CHD2, CHFR, CHIC2, CHKB, CHRD, CHRNE, CIC, CIMAP1B, CITED2, CKAP2L, CLDN12, CLDND1, CLEC2B, CLEC2D, CLIP2, CLIP3, CLK1, CLK3, CLMN, CLN8, CLSTN3, CLTCL1, CLU, CNN1, CNNM2, CNNM4, CNOT8, CNPY4, CNTNAP1, COG6, COL13A1, COL1A1, COL20A1, COL7A1, COLQ, COPZ2, COQ10A, CORO2A, CORO2B, COX6B2, CP, CPD, CPEB2, CPEB3, CPLX3, CPNE5, CPT1B, CPT1C, CPZ, CRABP2, CRAT, CRB3, CREB1, CREB5, CREBRF, CRELD1, CREM, CRIM1, CRIP2, CRTAP, CRTC1, CRYL1, CRYM, CSAD, CSGALNACT2, CSMD3, CSPG5, CSRNP1, CSRP2, CTBS, CTF1, CTH, CTNNBIP1, CTSB, CTSV, CUBN, CUL7, CUL9, CYBC1, CYLD, CYP2E1, CYP51A1, CYSRT1, CYTH2, D2HGDH, DAAM1, DACT3, DAGLB, DAPK2, DCDC2, DCLK2, DCST2, DDAH2, DDB2, DDIT3, DDIT4, DDR1, DENND1C, DENND3, DENND4B, DENND5A, DENND6B, DGCR6, DGKA, DHDH, DHRS1, DHTKD1, DIP2A, DISP2, DKK3, DLG4, DLGAP4, DMBT1, DMBX1, DMPK, DMXL2, DNAH1, DNAH10, DNAH6, DNAI3, DNAJB2, DNAJB5, DNAJB9, DNAJC1, DNAJC4, DNAL4, DNASE1, DNASE1L1, DNHD1, DNM1, DOCK11, DOCK4, DOCK6, DOK4, DORIP1, DPEP1, DPYSL2, DRAM1, DRC8, DRD4, DRP2, DST, DTX4, DUOX2, DUOXA1, DUSP1, DUSP19, DUSP8, DYRK3, DYSF, DZIP3, E2F7, EBF4, ECM1, EDEM1, EEIG2, EFCAB12, EFEMP2, EFNA2, EFNB1, EFR3B, EGLN1, EHD2, EIF2AK3, ELAPOR1, ELAPOR2, ELL2, ELOVL7, EMID1, EML2, EMSY, ENHO, ENO2, ENO3, ENPP5, ENTPD4, ENTPD8, EPAS1, EPHA10, EPHX1, EPHX2, EPOR, EPS8, EPS8L2, ERAP2, ERBB3, ERFE, ERG28, ERICH2, ERMP1, ERO1A, ERO1B, ERRFI1, ESAM, ESPNL, ETNK2, EVI5L, EXD3, EXPH5, EZH1, EZH2, F2R, F3, F8, FA2H, FAM110A, FAM110C, FAM111A, FAM114A1, FAM131A, FAM131B, FAM131C, FAM149B1, FAM162A, FAM167A, FAM167B, FAM168A, FAM171A2, FAM171B, FAM193B, FAM219A, FAM220A, FAM227A, FAM227B, FAM229A, FAM234A, FAM234B, FAM78A, FANCL, FANK1, FBF1, FBLIM1, FBLN5, FBN1, FBXL20, FBXL8, FBXO2, FBXO32, FBXO44, FBXO8, FCGRT, FCHSD1, FDFT1, FDXR, FEM1C, FER1L5, FGD4, FGF1, FGF17, FGF5, FGFR1, FGFR3, FGGY, FHDC1, FHIP1A, FIBCD1, FILIP1L, FKBP10, FKBP15, FKBP9, FLCN, FLNA, FLNB, FLNC, FLYWCH1, FNDC4, FOSL2, FOXD1, FOXH1, FOXN3, FOXO3, FOXO6, FRMD5, FRRS1, FSTL3, FYN, FZD7, GAA, GAB1, GAB2, GABARAPL1, GABARAPL2, GAD1, GADD45A, GADD45B, GALNT12, GALNT3, GALNT6, GAN, GAREM2, GARIN1A, GARNL3, GARRE1, GAS6, GBE1, GCH1, GCHFR, GCKR, GCNT4, GDF15, GDI1, GDPD3, GDPD5, GEM, GGT1, GIPR, GJA1, GJA3, GLG1, GLI1, GLI4, GLIS2, GLS2, GM2A, GMEB1, GNAZ, GNE, GNG7, GNRH1, GOLGA6L10, GOLGA6L9, GOLGA7B, GOLGA8A, GOLGA8N, GPATCH2L, GPC4, GPCPD1, GPI, GPR137C, GPR146, GPR153, GPR155, GPR160, GPR161, GPR162, GPR35, GPRC5A, GPSM1, GRAMD1C, GREB1, GRIK5, GRIN2C, GRIPAP1, GRK5, GRN, GRTP1, GSDMB, GSE1, GSN, GSTZ1, GTPBP2, GUCA1B, GUSB, GZMM, H1-0, H2BC21, H2BC5, H6PD, HAPLN3, HAS3, HBEGF, HBP1, HCFC1R1, HCFC2, HCN3, HDAC11, HDAC5, HDAC6, HDAC9, HECA, HELZ2, HEMK1, HERC3, HERPUD1, HES4, HEXD, HEXIM2, HFE, HHAT, HID1, HILPDA, HJURP, HK1, HK2, HKDC1, HLA-A, HLA-B, HLA-F, HMBOX1, HMCN2, HMGCL, HMGCR, HMGCS1, HMOX1, HPCAL4, HPS3, HR, HS1BP3, HSD17B14, HSD17B7, HSD17B8, HSF4, ICA1, ICAM1, ICAM5, ID1, ID2, IDH2, IDI1, IDS, IDUA, IFFO2, IFI27L1, IFI6, IFITM10, IGF1R, IGFBP6, IGIP, IGSF8, IL10RA, IL10RB, IL11, IL11RA, IL17RD, IL1RAP, IL22RA1, ING2, ING4, INKA2, INPP5D, INPP5F, INPP5J, INSIG1, INSIG2, INTU, IP6K2, IPMK, IQGAP3, IQSEC2, IRAK4, IRF2BP2, IRF7, IRS2, ISG20, ISYNA1, ITFG1, ITGA2, ITGA3, ITGA5, ITGA7, ITGAV, ITGAX, ITIH4, ITM2C, ITPR1, ITPR3, IZUMO4, JAK3, JDP2, JUND, KANK2, KANK3, KANSL1L, KANTR, KAT2B, KATNAL1, KCNAB2, KCND1, KCNH3, KCNH6, KCNIP2, KCNIP3, KCNJ11, KCNN4, KCTD11, KCTD13, KCTD7, KDELR3, KDM3A, KDM4B, KDM5B, KDM5C, KDM7A, KHNYN, KIAA0319L, KIAA0513, KIAA1217, KIAA1549L, KIAA1958, KIF12, KIF17, KIF3C, KIF5A, KIFC2, KITLG, KLC4, KLF11, KLF12, KLF4, KLF5, KLF6, KLF7, KLF9, KLHL24, KLHL27, KLHL36, KMT5C, KNDC1, KNTC1, KRABD2, KREMEN1, KRT15, KRT34, KRTAP2-3, KRTAP4-9, KRTCAP3, KSR1, KYAT1, L3MBTL1, LACC1, LACTB, LAMA5, LAMB2, LAMB3, LAMC3, LAMP3, LAT2, LATS2, LCA5, LCAT, LCN12, LCOR, LCORL, LDAF1, LDHA, LDHD, LENG8, LGALS1, LGALS3, LGALS3BP, LGR6, LHFPL4, LHPP, LIPG, LIX1L, LLGL1, LMAN1, LMBR1L, LMBRD2, LMNA, LMNTD2, LMTK3, LNPK, LPCAT4, LPIN2, LPIN3, LRP1, LRP10, LRP12, LRP2BP, LRRC23, LRRC4B, LRRC56, LRRC75A, LRRC75B, LRSAM1, LSS, LTB4R, LTBP2, LTBP3, LTBP4, LURAP1L, LY6K, LYPD5, LYRM9, LYSMD1, LYST, LZTS3, MACF1, MAFA, MAFF, MAGI3, MAMDC4, MAN1A1, MAN2B1, MAN2B2, MAN2C1, MANBA, MAP1A, MAP2, MAP3K10, MAP3K12, MAP3K7CL, MAP3K9, MAPK11, MAPK13, MAPK15, MAPK8IP1, MAPK8IP2, MAPRE3, MARCHF2, MARCHF3, MARF1, MARK4, MAST1, MAST4, MATCAP1, MBNL2, MBOAT2, MC1R, MCF2L2, MDK, MDM2, MDM4, MEAK7, MED15, MEGF6, MEGF8, MEIS3, MELTF, MERTK, MET, METTL22, METTL25B, METTL27, MEX3B, MFGE8, MGAT4A, MGAT5B, MGLL, MGST3, MIB2, MICA, MICAL1, MICALL2, MICB, MIEF2, MINDY2, MLLT3, MLXIPL, MMAB, MMP1, MMP11, MMP14, MMP15, MMP19, MMP24OS, MMP25, MNMIP1, MORC4, MOSPD2, MPI, MPP2, MR1, MRNIP, MROH1, MROH6, MSANTD1, MSANTD3, MSH4, MSLN, MSMO1, MSS51, MST1R, MT1F, MT1X, MTCL2, MTHFR, MTMR11, MTMR3, MUC1, MUC19, MUC3A, MVD, MVP, MXD1, MXD3, MXD4, MXI1, MYADM, MYBL1, MYCT1, MYH14, MYH15, MYH7B, MYL9, MYO15A, MYO15B, MYO1E, MYO6, MYOF, MYOM1, MYORG, MYRF, N4BP2, N4BP2L1, N4BP3, NAALADL1, NABP1, NARF, NAT16, NATD1, NAV1, NBEAL1, NBR1, NCKIPSD, NDRG1, NDRG4, NECTIN2, NECTIN3, NECTIN4, NEIL1, NEMP1, NEMP2, NES, NEU1, NEURL1, NEURL1B, NFATC4, NFIL3, NFKB2, NGEF, NHSL3, NICN1, NINJ1, NINL, NIPAL3, NISCH, NLGN2, NLRP1, NLRX1, NMNAT1, NMT2, NOL3, NOL4L, NOS1AP, NOTUM, NOXA1, NPAS1, NPC1, NPC2, NPHS1, NPIPA1, NPIPB6, NPIPB9, NPR2, NPTXR, NR1H3, NR3C2, NR4A1, NR4A3, NRBP2, NRN1, NRP1, NTF4, NTN1, NTN4, NUCB2, NUDT13, NUDT14, NUDT17, NXN, NXPH4, NYAP1, OBSCN, OBSL1, OCEL1, ODAD1, ODAD3, OGA, OGT, OLFML2B, ONECUT2, OPHN1, OPRL1, OPTN, OR2A4, ORAI3, OSBPL5, OSBPL7, OSGIN1, OTUB2, OTUD1, OTULINL, OVGP1, P2RX4, P3H1, P4HA1, P4HA2, P4HB, P4HTM, PABIR3, PABPC1L, PAG1, PAIP2B, PAM, PAN2, PAQR6, PAQR8, PARD6G, PARM1, PARP3, PATL2, PAX2, PAX8, PBX4, PBXIP1, PCDH1, PCDHGC5, PCED1A, PCK2, PCMTD1, PCOLCE, PCSK4, PCSK5, PCYOX1L, PDCD4, PDE2A, PDE4A, PDE4B, PDE4C, PDE4DIP, PDE6D, PDE6G, PDGFA, PDGFRL, PDIA2, PDK1, PDK3, PDLIM2, PDP1, PDZD7, PEAR1, PELI1, PELI2, PER1, PERP, PEX6, PFKFB3, PFKFB4, PFKL, PGAP3, PGF, PGGHG, PGK1, PGPEP1, PHF1, PHF21A, PHF7, PHLDA3, PHLDB2, PHYH, PHYKPL, PI4K2A, PIAS2, PIAS3, PIDD1, PIGZ, PIK3C2B, PIK3CD, PIK3IP1, PILRA, PIM1, PINK1, PIP4P2, PIP5KL1, PITPNM3, PJA2, PKD1L1, PKD1L2, PKIB, PLA2G4B, PLA2G4C, PLA2G6, PLAG1, PLAGL1, PLAT, PLCB4, PLCD1, PLCG2, PLCXD2, PLD1, PLD3, PLEKHA2, PLEKHA4, PLEKHG2, PLEKHG5, PLEKHH1, PLEKHH3, PLEKHM1, PLEKHM3, PLGRKT, PLIN2, PLIN4, PLLP, PLOD1, PLPPR2, PLTP, PLXDC1, PLXNA2, PLXNA3, PLXNB2, PLXNB3, PLXNC1, PMEL, PML, PNISR, PNPLA3, PNPLA7, PNPLA8, PNRC1, POFUT4, POGLUT3, POGZ, POLD4, POLH, POLN, POLR2A, POLR3GL, POU5F1B, POU6F1, PPARA, PPFIBP1, PPIC, PPIL3, PPIP5K1, PPM1D, PPM1J, PPM1N, PPP1R13L, PPP1R3B, PPP1R3E, PPP2R3A, PPP2R5B, PRAF2, PRAG1, PRDM1, PRDM11, PRELID2, PREPL, PRKAB2, PRKCA, PRKCG, PRMT2, PROCA1, PRODH, PROX1, PRPF40B, PRRT4, PRSS16, PRSS23, PRSS36, PRSS53, PRSS8, PSAP, PTCH2, PTGR2, PTH1R, PTK2B, PTK6, PTK7, PTP4A3, PTPRB, PTPRCAP, PTPRF, PTPRH, PTPRR, PWWP2A, PXN, QPCTL, QRICH2, QSOX1, RAB11B, RAB15, RAB20, RAB26, RAB30, RAB3A, RAB3B, RAB5B, RAB6A, RAB9B, RABL2A, RAC2, RAD52, RAET1G, RAG1, RALGAPA2, RALGPS1, RAP1GAP, RAPGEF3, RAPGEF4, RAPH1, RASA4, RASD2, RASGRP2, RASSF4, RBAK, RBCK1, RBL2, RBM43, RBM44, RBMS2, RBPJ, RCCD1, RCN3, RDH5, RDM1, REEP1, REEP2, REEP6, REL, RELL1, REPS2, RETSAT, RFESD, RFX3, RGL1, RGL3, RGS11, RGS14, RGS2, RGS20, RHBDF1, RHBDL3, RHOBTB3, RHOQ, RHPN1, RIBC1, RIMKLA, RIMS3, RINL, RIOK3, RLF, RMI2, RNASE4, RNASEL, RNF112, RNF122, RNF168, RNF19A, RNF19B, RNF208, RNF213, RNF215, RNF217, RNF24, RNF44, RNPC3, ROBO3, ROBO4, RORA, RPS27L, RRAGA, RRAGC, RRAS, RRM2, RRM2B, RSPH3, RTBDN, RTN4R, RTN4RL2, RUNX1, RUNX2, RUSC2, RWDD2A, S100A10, SAMD11, SAMD8, SAMTOR, SANBR, SAP25, SAP30, SARDH, SAT1, SAV1, SAXO4, SBK1, SC5D, SCAI, SCAPER, SCARF1, SCARF2, SCD, SCG5, SCN4B, SCNN1D, SDC3, SDC4, SEC14L4, SEC31B, SEC61A2, SEL1L3, SEMA3C, SEMA3F, SEMA4B, SEMA4F, SEMA4G, SEMA6B, SEMA6C, SENP7, SEPTIN3, SEPTIN4, SERINC1, SERINC2, SERINC3, SERTAD2, SESN1, SESN2, SESN3, SEZ6L2, SFXN3, SGCB, SGK2, SGSH, SGSM1, SGSM2, SH2D3C, SH2D5, SH3GLB2, SH3RF2, SH3TC1, SH3TC2, SHANK2, SHC2, SHF, SHISA4, SIDT2, SIPA1, SIPA1L2, SKIL, SLC12A4, SLC12A6, SLC15A2, SLC16A13, SLC16A3, SLC16A5, SLC17A5, SLC17A7, SLC22A15, SLC25A27, SLC25A29, SLC25A34, SLC25A35, SLC25A36, SLC25A41, SLC25A42, SLC25A45, SLC26A6, SLC27A1, SLC27A3, SLC29A4, SLC2A1, SLC2A11, SLC2A12, SLC2A13, SLC2A3, SLC30A4, SLC35E2B, SLC37A2, SLC41A1, SLC43A3, SLC44A2, SLC45A1, SLC48A1, SLC4A3, SLC4A5, SLC4A9, SLC5A3, SLC66A3, SLC67A1, SLC6A16, SLC6A9, SLC9A5, SLC9A7, SLCO1B1, SLCO1B3, SLF2, SLFN5, SMAD3, SMAD7, SMAD9, SMG9, SMIM14, SMIM29, SMPD1, SNAI3, SNAPC1, SNAPC3, SNCAIP, SNED1, SNPH, SNX16, SNX33, SORBS1, SOS2, SP140L, SPACA9, SPAG4, SPAG9, SPATA20, SPATA6, SPC24, SPEM1, SPICE1, SPNS2, SPOCD1, SPPL2B, SPSB3, SPTB, SPTBN5, SQLE, SRCIN1, SRD5A3, SREBF2, SRGAP1, SRPX, SRRM3, ST3GAL3, ST3GAL5, STAB1, STARD10, STARD4, STAT2, STEAP2, STPG1, STRC, STX11, STX1B, STXBP1, STYK1, SUCO, SULT1A1, SUSD6, SWT1, SYDE2, SYNC, SYNE1, SYNE2, SYNGR3, SYNJ1, SYNPO, SYT11, SYT15, SYT7, SYTL1, SYTL2, TAGLN2, TAP1, TAS2R3, TAS2R4, TAS2R5, TBC1D10A, TBC1D16, TBC1D17, TBC1D2, TBC1D20, TBC1D26, TBC1D30, TBC1D8B, TBX1, TBX6, TCAF1, TCAF2, TCAP, TCEAL3, TCF19, TCIRG1, TCP11L1, TCP11L2, TDRKH, TEC, TEKTIP1, TENT5B, TENT5C, TEP1, TESK1, TESK2, TESMIN, TEX14, TEX19, TFAP2A, TFRC, TGFA, TGM2, THAP8, THAP9, THBS3, THBS4, TICRR, TIE1, TINCR, TJP2, TK1, TLCD2, TLCD4, TLCD5, TLE2, TLE6, TLR1, TM4SF1, TM4SF19, TM7SF2, TMC6, TMCC2, TMEM107, TMEM116, TMEM143, TMEM144, TMEM158, TMEM175, TMEM184B, TMEM187, TMEM191B, TMEM191C, TMEM231, TMEM263, TMEM35B, TMEM38A, TMEM41B, TMEM44, TMEM45A, TMEM50B, TMEM53, TMEM54, TMEM59, TMEM63B, TMEM63C, TMEM65, TMEM74B, TMEM81, TMEM86A, TMEM87B, TMEM8B, TMEM91, TMEM94, TMOD1, TMOD2, TMSB10, TMSB4X, TNFAIP1, TNFAIP3, TNFAIP8, TNFRSF10B, TNFRSF10D, TNFRSF13C, TNFRSF14, TNFRSF25, TNFSF9, TNIK, TNIP1, TNKS, TNNT1, TNXB, TOM1L2, TOP6BL, TOR2A, TOX2, TP53, TP53BP2, TP53I11, TP53I3, TP53INP1, TP53INP2, TPBG, TPM2, TPP1, TPPP, TRAF5, TRANK1, TRAPPC6A, TRIM22, TRIM3, TRIM36, TRIM45, TRIM5, TRIOBP, TRIQK, TRPC1, TRPM4, TRPT1, TRPV1, TSC22D2, TSC22D3, TSGA10, TSPAN1, TSPAN10, TSPAN13, TSPAN31, TSPAN5, TSPYL2, TST, TTBK2, TTC17, TTC21A, TTC39A, TTC9, TTLL1, TTLL13, TTLL3, TTLL7, TTN, TUBA1A, TUBB3, TUBB6, TUBG2, TUFT1, TULP3, TXNDC16, TXNIP, TYK2, UACA, UAP1L1, UBALD2, UBE2H, UBL4B, UBN2, UBR4, UCN, UGCG, UHMK1, ULBP1, ULBP2, ULK1, UNC119, UNC13D, UNC5A, UNC5B, UNC5CL, UNK, UPK3B, UPK3BL1, UPRT, USP11, USP35, USP49, VAMP1, VAMP4, VEGFA, VGF, VGLL4, VILL, VIPR1, VKORC1, VPS37D, VPS9D1, VSIG10L, VWA1, VWA5A, VWA5B2, WASF2, WBP1, WBP2, WDR19, WDR26, WDR54, WDTC1, WEE1, WHAMM, WHRN, WIPF2, WIPI1, WNK4, WNT11, WNT4, WSB1, XIAP, XRN1, YJEFN3, YPEL1, YPEL2, YPEL3, YPEL4, YPEL5, ZBTB20, ZBTB25, ZBTB34, ZBTB38, ZBTB41, ZBTB43, ZBTB46, ZC2HC1C, ZC3H6, ZCCHC24, ZDBF2, ZDHHC1, ZDHHC11, ZDHHC12, ZER1, ZFHX2, ZFP1, ZFP14, ZFPM1, ZFYVE1, ZFYVE28, ZHX3, ZKSCAN1, ZMAT3, ZMIZ1, ZMYM3, ZMYND12, ZNF160, ZNF217, ZNF221, ZNF230, ZNF250, ZNF292, ZNF333, ZNF341, ZNF382, ZNF383, ZNF385A, ZNF404, ZNF429, ZNF432, ZNF433, ZNF438, ZNF441, ZNF442, ZNF449, ZNF460, ZNF467, ZNF474, ZNF483, ZNF488, ZNF519, ZNF546, ZNF554, ZNF555, ZNF563, ZNF564, ZNF568, ZNF586, ZNF611, ZNF614, ZNF616, ZNF627, ZNF653, ZNF654, ZNF670, ZNF674, ZNF678, ZNF699, ZNF70, ZNF700, ZNF701, ZNF709, ZNF774, ZNF775, ZNF799, ZNF805, ZNF808, ZNF821, ZNF823, ZNF83, ZNF836, ZNF841, ZNF846, ZNF85, ZNF850, ZNF862, ZSCAN30, ZSWIM4, ZSWIM6, ZSWIM8, ZXDC
